Paper: PMC7820442
Source: Rummagene, which extracts columns of genes from supplementary tables. Genes are given as human symbols even where the study used another organism, and not in the table's order.

Column: 41398_2020_1188_MOESM1_ESM.docx-0-Unnamed_0
Caption: Isolation of blood RNA and quality control were done as described previously**1**  Supplemental Table S1
Genes (18): ADCY3, AMFR, ASAH1, CADM1, CAT, CD59, CDR2, CMAS, DGKA, IDS, MAF, MARCKS, NAGA, PSME1, PTP4A3, RAPH1, TENT5A, TLR7

Column: 41398_2020_Article_1188.nxml--Delta_CT_predictor; 41398_2020_Article_1188.nxml--Eigenvectors
Caption: between ESR2 and mPRβ and biomarker transcript levels in pregnant women, only CADM1 and FAM4**6**  Linear regression models to evaluate association between biomarker transcript levels and expression of estrogen receptor 2 (ESR2), membrane progesterone receptor alpha (mPRα), and beta (mPβ) in postpartum samplesADCY3AMFRASAH1ATP11CCADM1CATCD59CDR2CMASDGKAFAM46AKIAA1539/FAM214BMAFMARCKSNAGAPSME1PTP4A3RAPH1TLR7ZNF291.SCAPER
Genes (19): ADCY3, AMFR, ASAH1, ATP11C, CADM1, CAT, CD59, CDR2, CMAS, DGKA, ESR2, MAF, MARCKS, NAGA, PSME1, PTP4A3, RAPH1, TENT5A, TLR7

Column: 41398_2020_Article_1188.nxml--Unnamed_0; 41398_2020_Article_1188.nxml--Transcripts
Genes (18): ADCY3, AMFR, ASAH1, ATP11C, CADM1, CAT, CD59, CDR2, CMAS, DGKA, MAF, MARCKS, NAGA, PSME1, PTP4A3, RAPH1, TENT5A, TLR7

Column: 41398_2020_1188_MOESM2_ESM.docx-0-Supplemental_Table_2_Linear_regression_to_determine_association_between_IDS-SR30_scores_and_biomarker_transcript_levels_in_postpartum_women
Caption: Supplemental Table S2
Genes (17): ADCY3, AMFR, ASAH1, CADM1, CAT, CD59, CDR2, CMAS, DGKA, ESR2, MAF, MARCKS, PSME1, PTP4A3, RAPH1, TENT5A, TLR7
